Paper: PMC7933992
Gene lists read by software from the paper's tables and supplementary files (Rummagene). Names were converted to human gene symbols, whatever the organism studied; row order is not kept.

Column: JEM_20200920_TableS8.xlsx-human_blood-Table_S8_Up-regulated_genes_for_each_Seurat_cluster_in_human_integrated_blood_and_initial_tumor_samples
Caption: memory–like, naive-like and/or central memory–like, and cycling populations (Fig. 4, A and B; and **Table S8**)  shows up-regulated genes for each Seurat cluster in human integrated blood and initial tumor samples  Click here for additional data file
Genes (1309): TNFSF8, SERP1, ELL2, ELOB, SELENOS, MT-ND2, CHCHD2, VDAC2, ATP5ME, TMSB10, CNOT11, RBL1, GPRIN3, CRTC2, UBE2D3, IFRD1, SOD2, CFLAR, BCL7B, JUNB, GZMA, YY1, MPHOSPH8, SYNJ2, CXCR6, POLR2A, PRDX5, SH3BGRL, GCHFR, ZDHHC7, RPL32, RPL13A, UQCR10, UPP1, C1QBP, RHOC, RPL21, CMSS1, BRD2, GMFG, INPP4B, ARPC5L, ITPKB, DNAJC9, PLAC8, FAM162A, GDE1, CYBA, MZT2B, ARL6IP4, LYAR, CD63, NOP9, LGALS3, HMGN1, ZFP36L2, RPL4, LEPROTL1, SLTM, RBM23, PSMA7, ALOX5AP, LEF1, EIF4A2, FAM177A1, SCAF11, HNRNPA1, GNG5, PCSK1N, CD52, RPLP0, PIM3, ISCA1, GSTK1, PGK1, COX7C, TMEM123, ARIH2, S1PR1, MAX, S1PR5, GOLGA7, MTDH, APEX1, RHOF, RPS23, RPS4Y1, RBIS, SUMO3, ARF1, GNAS, ETF1, MYO1F, WTAP, LCP1, EIF4B, OPTN, HLA-DPB1, SFXN1, CAMK4, ATP6V0C, ARL4C, COXFA4, CYLD, RNF7, RPL15, HNRNPK, RPL5, DNAJB1, KLRG1, FTH1, PAG1, ATP5F1C, CMC1, LMBR1, DDX39A, CMTM6, RPL9, SYNE1, RNF19A, SC5D, EIF4H, UCP2, EIF4A1, IL16, FDX1, IER2, TSTD1, SEPTIN12, OSER1, HOPX, RPS8, PARK7, ELL, CD6, CEBPB, BTG3, CIRBP, PASK, HNRNPLL, S100B, CCNH, IRS2, YWHAH, R3HDM4, B2M, TESPA1, SURF4, PSMC5, HLA-E, PLXND1, TXK, TBCA, TPT1, RPL36, LDLRAD4, ABLIM1, RPS25, LMO4, DIP2A, BCL9L, SBDS, PPIB, DUSP4, SRSF10, SRRT, FOSB, AKNA, IGBP1, PIM1, ENTPD6, ATP5PD, TRIR, PSAP, ALG13, ARID5A, KLF2, OCIAD2, TUBA1A, GPX4, TNFRSF1B, CCL4, HMGB1, PARP8, CLDND1, ANXA2, FABP5, CD99, APOBEC3G, SYF2, MYO1G, SGK1, MT-ATP8, HSP90AA1, SRSF2, EDF1, MAZ, RPS12, RNPS1, BNIP2, CTDP1, SLC25A25, SAT1, CLEC11A, RASA3, ARID4B, USP36, SLBP, YBX1, SELENOT, RPS7, LDHB, CHD1, KLRF1, HPGD, TTC31, ARHGEF1, TIMP1, TAX1BP1, COPS9, SSU72, CALM1, CLEC2B, KLRD1, CFAP36, DUSP2, PDE4B, TCEA1, CARS1, TSEN54, REEP5, FAM32A, COX5B, ADRM1, GABPB1, CDKN1B, PRSS23, MGAT4A, TNFAIP8, TRMT112, SNX9, LAT, TOB1, TPI1, RPL10, RPL36AL, RBM39, LUZP1, LYPD3, RPS24, TYROBP, ILF3, SYNGR2, PDE4D, RGS2, CTSA, ATG2A, ZFP36, CXCR4, UPF3A, TNFRSF14, RGS16, TKT, YPEL2, TOMM7, CLEC2D, RPL18, GLIPR1, CDC25B, FBXO7, TRABD, HERPUD1, RPS4X, ANAPC11, RCC1, CCL5, RPLP2, HERPUD2, CLIC3, TMEM258, NPM1, RABAC1, NOSIP, PCGF5, SNRPF, TMA7, ISG20, SEMA4D, P2RY8, FXYD7, PTP4A1, RPS6, RNMT, ITGAM, PHLDB3, GPX1, KRAS, SPTBN1, AP3M2, UBE2L6, ZC3H12A, PRPF40A, PPDPF, TUBB4B, PTP4A2, MT-CO3, HLA-C, MRPL10, IQGAP1, MYL12B, ATAD2, CENPC, EEF1G, PSMD8, SERBP1, RPL27A, RPL18A, KLF10, HNRNPA2B1, GGA2, DEK, RNASET2, EIF3L, OASL, TPM4, RNF115, SYTL3, EEF1D, PPP1CB, SNN, DDOST, SETD1B, RPL27, SLC7A5, NDUFB2, BIN1, SEC14L1, SH3YL1, SLC25A5, MAF, RHBDD2, CISH, ATP5PF, ANP32B, FURIN, SIVA1, ALKBH7, RNF130, SF3A1, TOM1, HSPH1, BORCS5, PPM1G, RPL12, MAML2, SKIL, RPL36A, COX7A2L, CELF2, PRKX, HNRNPL, MTCH1, DDX24, VPS37B, KLRC2, GADD45GIP1, RCAN3, SSR4, BIN2, ITGB7, PTTG1IP, TC2N, MIF, MAFF, SLC1A5, PLEKHA2, CDV3, CLEC12A, DDX6, MPC2, ACTN1, CDC42SE2, PRMT2, SIRT2, RPL35, FASN, MAL, CD48, IFNGR1, LMNA, LAPTM4A, REX1BD, HLA-DPA1, NOP53, CCR9, LMNB1, SNRNP200, UFM1, CALR, PPP1R18, SELENOK, ARHGAP4, DDX18, SORL1, LDHA, ATP6V0B, MT-CO1, RAC1, RORA, TTC38, SMPD1, SRSF3, STING1, PDIA3, SERTAD3, ATP5F1A, NKAP, TUBA1B, SNRPA1, ATP5MF, SELENOW, SEC14L2, NDUFB4, ACTG1, LAMTOR4, CARD19, GABARAPL1, RBM3, CRTC3, HSPA5, SVIP, COX6A1, USP3, PDIA6, CCDC6, HCLS1, ALDOA, ROMO1, ACTN4, KRT10, COX6C, CAST, PMAIP1, RELB, PABPC4, ITM2A, RACK1, AIMP1, EIF3G, FAM107B, LSM5, RALA, SEC11C, SEPTIN11, TIGAR, CITED2, SGTB, CD69, GNB2, CXCR3, FAS, VIM, SEPTIN9, CSNK1D, RASGEF1B, EIF2S3, LCK, CFAP20, MT-CO2, CACYBP, MT2A, MRPL54, CDK17, ATP5F1D, GLUL, RPLP1, RANBP1, EIF3I, SOCS3, ARHGAP15, MT-ATP6, PFN1, BSG, UBL5, RPL30, DPP7, ELF1, TSPO, EIF3F, EMD, DOK2, RPL37A, RWDD1, CWC15, CSTB, CD5, PLEKHF1, C19orf53, LSM7, CCR4, HSPD1, H3-3A, ICAM3, CD3G, PIK3R1, CNN2, SNRPB, EIF3A, RPSA, SPON2, BTF3, RPL10A, CCNG1, DNAJC3, HIPK1, PXN, SDCBP, SFPQ, RPS18, JMJD6, SNRPG, SNRPN, RSL24D1, CFL1, NELL2, CCNL1, PELI1, DNAJA1, USP11, TSC22D3, EZR, SNU13, RPL23, G3BP2, BNIP3L, NDUFA3, FCRL6, MECP2, RPL29, S100A4, ATP6AP2, BIRC2, ITGB1, NFATC2, COTL1, HNRNPC, ITGAL, B9D2, COX4I1, SNRK, MT-ND4, AKAP13, CCR7, CTR9, H1-3, SRRM1, SF3B1, ARHGEF7, BRK1, EIF3D, RPS19, PAPOLA, LUC7L3, GPSM3, LYST, EIF5, AGPAT5, EIF3H, CCND3, TMSB4X, CEBPZ, KLRB1, FHIP2A, ARF5, EEF2, CHURC1, TOMM22, METRNL, NUCLEOLIN, ECE1, PPP3CC, UNC119, SLC25A6, RPS10, HSP90AB1, HNRNPM, CCR6, ATP5MC2, SARAF, IL10RA, RARA, FNBP1, CYTIP, SUMO1, METTL9, ARPC2, RPS14, ARL4A, COPE, FLT3LG, SAP18, DYNLT1, BBC3, RPL17, OAZ1, STARD7, GNA15, DYNLT3, ANXA1, ATP2B1, PSME2, KLF6, SRSF5, CD3D, SKP1, IKZF1, CHKA, CHCHD3, GZMK, RPL37, SOD1, SUB1, PEBP1, FKBP11, SELENOH, RPS21, SPCS3, NXT1, IL21R, NFKB1, SKP2, PIK3IP1, HLA-A, TSPYL2, DUT, TES, MTFP1, MRPS21, TRA2B, BEX4, ZNF331, TAPBP, RNF145, UBE2A, CENPN, ACHE, PSME1, FYTTD1, NSD3, RPS27A, AIF1, ST3GAL1, YBX3, MORF4L1, AREG, DEGS1, SAMHD1, CEBPD, OST4, RPS3A, OXNAD1, DCTN6, SMDT1, N4BP3, WIPF1, ELOVL5, RGCC, SH2D2A, MSN, UBE2B, CMPK1, RELA, BBLN, PPP1R2, RPS27, SPINT2, TXNIP, THEMIS2, ENO1, MAGOH, RNF168, CUTA, ANXA5, PDE3B, VDAC1, AP3S1, SRGN, PRF1, RPL19, GADD45A, APMAP, POMP, TMX4, EPHX2, PPP1R15A, PRDM1, VPS51, ARPC3, ARID5B, GRB2, CD8B, YWHAQ, RPL22, EIF4EBP1, CXCL16, NR3C1, GATA3, RPL28, LPAR2, OTULINL, CD3E, RALGAPA1, PTPRC, HNRNPH3, CD7, UXT, FXYD5, GNLY, FUS, NR4A3, CORO1B, RHOA, PQBP1, PAXX, CD83, EMB, ITGB2, SRSF7, NR4A2, CD74, PPP1CC, MAP1LC3B, SRSF8, TGFBR3, TBX21, MT-ND1, HNRNPA0, EIF4G2, PFDN5, MCL1, GADD45B, RPL41, IRF2BP2, RUNX3, SON, TAGAP, ATF7IP2, CCDC12, GNG2, EHD4, HAUS3, DDX3Y, RNF114, PRXL2C, CST7, GCC2, TMEM59, ANKRD12, FAU, FMNL1, ADGRE5, HNRNPUL1, S100A6, SF1, CD55, TMEM243, JUN, CDC42EP3, MZT2A, KRTCAP2, HSPB1, GAL3ST2, BAX, MYH9, SATB1, TCF7, STAU1, CRIP2, RPS28, UFC1, MGAT1, TGFBR2, EPC1, ATP5MJ, ERN1, CDKN1A, JUND, ATP6V1G1, STRAP, S100A10, SRI, DAZAP1, NR1H2, RPL6, RPS29, ETV3, SLC25A3, ITK, TERF2IP, ANXA6, PRDX2, H3-3B, CYCS, PFKFB3, LAP3, ATP5MG, RPL31, FAM133B, CREM, RBBP6, RPL39, RSL1D1, RTF1, IFT25, AQP3, CCND2, TOP1, ST13, SEPTIN6, IMPDH2, SERINC5, MAP3K8, TRABD2A, P4HB, RPS3, HLA-B, TLE3, NDUFB11, XBP1, BCLAF1, HADHA, PRR13, SRSF11, TNFAIP3, SETD2, SMIM26, RABGGTB, LAIR2, HSPA9, ABI3, TRMT10C, EID1, ATP1B3, GZMH, PER1, HINT1, IVNS1ABP, SELENOM, WDR83OS, RHOB, BTG2, PLIN2, KIF5B, ATP5MK, LITAF, SERF2, CIB1, FOSL2, IDI1, SOCS1, CTSD, TUBB2A, YIPF5, PPP6R2, SLC2A3, NDUFB7, RBMX, NFKBIZ, EHD1, PRPF6, ZEB1, H2AZ1, JAK1, RNF138, DDX3X, SRRM2, EIF3K, CDC42, SETD7, ATP5PB, PABPC1, MIDN, H1-10, HIGD2A, PERP, MBP, KDM2A, RHOH, PTGER4, GPR65, ELOC, RPS13, WDR74, UBXN1, NDEL1, TOMM5, TXN, TUBA4A, DBI, TMEM9B, RAB5C, TAGLN2, ANAPC16, CKAP4, HIF1A, NACA, BCAS2, RTRAF, IFITM2, ID2, ADGRG1, TTC39C, UBC, NCBP2AS2, SF3B5, GSPT1, NSA2, NDUFV2, BHLHE40, MYADM, ATM, DUSP1, FYB1, BZW1, AAK1, ERP29, LAPTM5, NBDY, RHOG, RNF125, DDX5, SRP14, SNRPD2, ARF4, BACH2, CSDE1, STK17A, NDUFC2, CTSW, SSR2, CSRNP1, RPL22L1, TPM3, ZFP36L1, TENT5C, SYAP1, RPL23A, TAF1D, TMED2, DSTN, NAP1L4, EVL, TNFRSF25, MED10, UQCRB, NINJ1, ODC1, EIF1B, FXYD1, DBF4, DAZAP2, MAPK1IP1L, COX6B1, NDUFA1, SCML1, CD320, PDZD8, PPP2R5C, MT-CYB, RPL26, EMC4, RPL14, ARL6IP1, COMMD6, ABCG1, PRNP, S1PR4, POLR1D, FGFBP2, GUK1, MT-ND4L, CHST12, ARHGDIA, RPL7A, UAP1, FYN, LAMP1, PDCD1, NRBP1, DDT, RPL34, EML4, LSM4, NPDC1, PDCL3, RPL7, RNF166, SH3GLB1, NDFIP1, BUB3, RPS2, TECR, ITM2C, EIF1AX, SYNGR1, RPL38, PAK2, CARHSP1, AMD1, IL7R, HCST, HSPE1, CCM2, SYNE2, PHB2, DNAJB6, SELL, VAMP2, MCUB, CLK1, RPS15A, PPIA, RAB18, CNOT1, CD247, ITGAV, LSR, C16orf54, GZMM, EEF1A1, SUN2, ZBP1, CCDC57, IFITM3, TCP11L2, RPL3, LTB, TMEM50A, TMBIM6, FOS, TCF25, APRT, ABHD15, PGAM1, PTPRE, PAIP2, NUCB2, SESN3, PTGES3, PHF20, RAB33A, LGALS1, RAC2, IRF1, SCAND1, PLK3, SQSTM1, MATK, IL6ST, IDH2, RPS5, KLRC3, FKBP1A, LAG3, PDCD4, PPP1R16B, SH3BGRL3, PRRC2C, KMT2E, RPL35A, PLP2, GIMAP7, PBX4, MYL6, STK17B, SERTAD1, PCBP1, ATP5MC3, PTPN7, B3GNT2, SLC75A1, AKAP17A, CCSER2, C20orf204, MRPL33, RPS16, RSRP1, H4C3, C9orf78, MLF1, NCF1, COX7A2, RPS20, ZBTB43, TGFB1, EEF1B2, RPL24, SLA2, RAB14, AHNAK, CD8A, UBE2D2, C11orf58, YWHAB, EIF3M, USP31, APBA2, WAC, TLE1, SKI, JMJD1C, EIF3E, NOP58, ATP5IF1, FAM53B, SEC61G, CMC2, ZNF207, PBXIP1, CEMIP2, RILPL2, FOXP1, FCGR3A, MBNL1, TFRC, PPIG, COG3, SLC71A1, RBM38, C1orf21, EMP3, MT1X, RPL13, CTSC, LRRFIP1, TRAM1, UQCR11, SAMSN1, SEPTIN7, RIPOR2, RPS9, PPP1R14B, FLNA, A1BG, CD82, MAP4K1, PNISR, IDS, NCR3, PRKCH, GYPC, CHMP7, DDIT4, GPR132, CHCHD10, ZNF101, GTF3C1, NDUFA6, SH2D1A, EEIG1, CERK, VPS28, MT-ND5, TBCB, PSMB3, EWSR1, ARRDC2, YPEL5, NDUFS5, TLE5, CD37, NKG7, NBL1, NDUFB1, GTF3A, STAT3, ZYX, KDM6B, YWHAZ, F2R, S100A11, CLNS1A, TMED10, PCNP, PHF1, MAPRE2, TUBB, SUMO2, TOMM20, ARPC1B, WDR1, USP10, SEPTIN1, EIF5A, CD44, HMGN3, ZNF880, GAPDH, ARF6, EFHD2, MAD2L2, HNRNPU, ARMH1, HSF1, CRIP1, BUD31, NHERF1, PNRC1, GPR183, SMCHD1, ZEB2, RASGRP2, RPL8, RPL11, PTPRCAP, CAPZB, ZBTB16, MT-ND3, GYG1, IL4R, PPA1, BAZ1A, PCBP2, LY6E, INPP5D, BIRC3, RANGAP1, MMD, KPNA2, DDX21, VSIR, GLUD1, RPS15, HSPA8, ENC1, RGS1, IFITM1, CSNK2B, CORO1A, CNST, EAPP, XRCC6, SEC61B, ADRB2, ADSL, REL, CCT4, HMGA1, RPS17, RGS10, ISCU, RNH1, NUP98, GABARAP, PRDM11, UBA52, RANBP2, CA5B, BTG1, SIRAL2, DYNC1H1, ATP5F1E, RTN4, NOL7, NDUFB9, EVI2B, LIME1, MAEA, RPS11, MAP2K3, GZMB, GSTP1, TTC3, BLOC1S2, SECISBP2, RBM8A, WHAMM, TMEM256, ICOS, JMY, NME2, ATP5F1B, TSPAN14, FTL, RALY, RAB5IF, RAN, BEX2, FBL, HNRNPDL, PSMB6, RNASEK, ZCCHC13, KLF3, ZBTB1, UBE2I, DIPK2A, C12orf75, RGS11, PSMB9, ZNF683, SPOCK2, CNBP, SNRPA, ARHGDIB, CDKN2D, TFDP2, CANX, LMAN1

Column: JEM_20200920_TableS8.xlsx-human_blood-Unnamed_7
Genes (1293): NDUFB4, F2R, MAFF, SYNGR1, THEMIS2, SOCS3, VPS28, PSAP, RPL18, MCL1, RNF125, RHOB, RPS18, RPS15, CD52, PTGES3, FAU, ITGAM, RNH1, CEBPZ, CRIP1, TKT, SFXN1, PRPF40A, PABPC4, PRNP, RPL37A, ISCU, SLC2A3, PRSS23, PMAIP1, FAM133B, MAP4K1, TESPA1, SELENOM, PSMC5, ARF4, SAMHD1, PPP3CC, MBNL1, XRCC6, SERINC5, COG3, DAZAP1, HNRNPK, CARD19, TNFRSF14, RPS3A, CCDC6, CCR6, NSD3, RSL1D1, HNRNPUL1, BIN1, SRSF2, PRKCH, LYPD3, PHB2, LAIR2, TBCA, S100A11, RASGEF1B, FOXP1, EEIG1, SERP1, SELENOH, IFRD1, CTSC, MAPRE2, GPR183, PSMA7, ATAD2, PASK, CD3D, ATP5MC3, FXYD1, POLR2A, CHST12, RPS23, PAXX, GSPT1, GNA15, DUSP1, SELENOK, A1BG, MAZ, DNAJB1, SAMSN1, CD69, SNRPN, GRB2, CDKN1B, NPM1, REX1BD, LTB, MT-CO3, PFN1, DSTN, PCBP2, ARHGDIB, CTDP1, PLK3, IFNGR1, HINT1, NAP1L4, HLA-C, EEF2, MZT2B, LMO4, VPS37B, RPL32, ISG20, SAT1, DBI, LAMTOR4, MTCH1, GOLGA7, GYG1, ATP5F1D, TRMT112, RNF138, CEMIP2, RTN4, CD99, ILF3, IDI1, ZNF331, MRPL10, BIRC2, EWSR1, GNB2, STARD7, CD3G, ARPC5L, MPHOSPH8, ABI3, WAC, SRP14, CHCHD2, WIPF1, LAG3, EIF3H, PPIA, RAN, HNRNPC, LMNB1, PAK2, ATP5MF, TMA7, TAX1BP1, ALDOA, PPP2R5C, FAM32A, USP10, TUBB2A, TSPAN14, UBE2A, HLA-B, TSC22D3, PCSK1N, CFL1, MAD2L2, NBDY, SCML1, STK17B, H3-3A, MATK, NR1H2, CD247, LAPTM5, ANXA2, EVI2B, RPS12, MORF4L1, HSPA8, MBP, KRTCAP2, ATF7IP2, RNF145, ELL2, KLRC2, GPX1, FYB1, ATP2B1, TLE3, CAMK4, RNF168, RCC1, LCK, CAPZB, CHURC1, COX7C, EIF1B, SYNE2, PAG1, CCR7, TLE5, EIF3K, H1-3, RAC2, CD3E, C12orf75, SLTM, RANBP1, MIF, NDUFC2, FLNA, FCRL6, HNRNPLL, MED10, SURF4, TGFB1, PRXL2C, SRSF3, EIF4G2, RPL31, CIRBP, ITGB2, HAUS3, PPDPF, CHD1, RPS17, GAPDH, TMEM9B, RPL4, RALY, SPON2, SEC11C, STK17A, TNFSF8, TMED2, PIK3R1, PGAM1, JMJD6, RNASET2, MAF, SEPTIN6, TAGLN2, RPL10, BAZ1A, GLUD1, SLC25A25, TAPBP, CMSS1, CD74, BNIP2, VPS51, FTH1, SNRPA1, YWHAH, UCP2, NUP98, LSM7, UBL5, S100A10, EIF3D, RORA, DCTN6, IDH2, RPL17, SERTAD1, TNFRSF1B, PHF1, TAF1D, OST4, CALM1, PABPC1, SRSF10, RPS20, RHOF, ATP5IF1, CD8A, PPP1R15A, SYNJ2, ALOX5AP, ATP5ME, IVNS1ABP, TTC38, CFAP36, TMEM258, PLEKHA2, DDX18, TTC39C, ZBTB1, CDC42SE2, SKP1, RPL37, MAPK1IP1L, AQP3, FAM53B, EDF1, PDCL3, PPP1R14B, ICOS, PRRC2C, ARID5A, SUMO2, SNRK, DNAJA1, SNRPD2, AKAP17A, CANX, ATP1B3, MAP2K3, UNC119, DDIT4, PDCD4, DDX6, RPS27, CMC2, CDC25B, RAB18, BCL9L, PPP1R2, GYPC, GZMH, MAX, HLA-DPA1, RPL8, MT2A, BUD31, TRABD2A, CD320, KDM6B, RPL15, FABP5, WHAMM, C19orf53, RPS29, ARL4A, LCP1, CCNG1, RPS15A, SERBP1, H2AZ1, ARF1, HSP90AB1, DEGS1, GTF3A, ST13, RPS3, DNAJC9, MT-ATP8, RPL22, CENPN, SMIM26, TMX4, RELB, GZMK, RNASEK, ATP5MK, CAST, RBM38, GADD45GIP1, RILPL2, SSR2, RNF130, CERK, CRTC3, TRA2B, RCAN3, FLT3LG, RANGAP1, ADGRE5, BIRC3, SERF2, MAL, SBDS, JUND, IFITM1, SEC61G, SRGN, JUNB, EHD1, BUB3, RHOG, TXN, UXT, SLC25A3, ANXA5, RHOA, TSPYL2, PRMT2, YY1, RPL5, G3BP2, LIME1, SH3BGRL, ZEB2, CTSA, H1-10, CYCS, HSPA5, TUBA4A, RBM39, LDLRAD4, TENT5C, NKG7, SEC14L2, RGS1, SPINT2, SLC25A5, ALG13, BEX4, AKNA, SORL1, TCF25, PDIA6, REL, UPP1, MT-ND4L, ZNF880, GPR132, RPS4X, USP3, SIRAL2, GABARAP, CA5B, TRABD, OXNAD1, FXYD7, BTG3, CSRNP1, LRRFIP1, RUNX3, ACTG1, ANAPC16, CXCL16, PPP6R2, NSA2, BTG1, MCUB, SMCHD1, MT-ATP6, ATP5PD, FGFBP2, UBE2B, PHF20, RPL14, WDR74, TCP11L2, HNRNPDL, POLR1D, NUCB2, PTTG1IP, MYL12B, CKAP4, BLOC1S2, ARF6, WDR1, SRSF11, UBE2D2, FBL, AAK1, JMJD1C, ADRM1, EMP3, NBL1, FAS, ITM2A, PLEKHF1, FXYD5, LMNA, SH3YL1, SMPD1, ANAPC11, RBIS, RALGAPA1, RBMX, HCST, SYF2, PRKX, CYBA, CENPC, CISH, KLF3, STAT3, CXCR6, SH2D2A, MT-ND4, DDX21, HSPA9, RSL24D1, SF3B1, ALKBH7, RPL34, TRMT10C, YIPF5, ARRDC2, EIF2S3, PTGER4, LEF1, ERP29, CCNH, FAM177A1, TRAM1, S1PR1, CALR, AHNAK, FYN, SESN3, IGBP1, ETV3, EEF1D, EIF3M, CCL5, RPS4Y1, AIF1, SETD1B, PSMB9, ZNF101, CHCHD10, MAGOH, PDE4D, PIM3, ANP32B, AIMP1, TOMM5, S100B, NCF1, PRPF6, MECP2, BCAS2, PPP1R18, RBM3, FBXO7, RPS10, DYNC1H1, APMAP, TOMM7, S100A4, TFDP2, TMEM59, MGAT4A, CIB1, KPNA2, RARA, SELENOS, SLC7A5, ARL6IP1, TOMM22, MYO1F, APBA2, CSNK1D, RPL7, RPL23A, KIF5B, GNG2, OPTN, LEPROTL1, SLC71A1, OSER1, UBXN1, SPOCK2, MPC2, PEBP1, HNRNPA0, CMTM6, RPS5, GCHFR, MT-CO2, DAZAP2, CDKN1A, SEPTIN7, PTPRE, NDUFA3, DIP2A, CHCHD3, ARHGAP15, ADSL, SGTB, TNFAIP8, NDUFB2, MYH9, ANXA6, ARPC3, HSF1, LY6E, EPC1, TRIR, IRF1, HNRNPM, FOS, BIN2, CD37, IFITM3, MT-CO1, BTG2, FASN, HSP90AA1, TNFAIP3, CCDC12, TOP1, FCGR3A, PSMB6, DNAJB6, USP36, KDM2A, FOSB, PRF1, YPEL2, RPS7, RBL1, NINJ1, SIVA1, CD48, NELL2, TMEM256, POMP, RNMT, RPS14, CLIC3, HMGB1, EMB, RPL19, LPAR2, EHD4, RPL6, ARHGEF7, RPS13, RPL13, CNBP, RAB5IF, RPL28, EIF3L, ZBTB16, CD7, RPL35A, RHOH, SYNGR2, STING1, SEC14L1, LMBR1, CCND2, GLIPR1, SNX9, CHMP7, PBX4, IL16, EAPP, FKBP11, NR4A2, TNFRSF25, CLEC2B, PGK1, PARP8, MZT2A, ABCG1, HLA-E, SELL, SECISBP2, MTFP1, GGA2, NFATC2, RGCC, DDT, COPE, STRAP, ATP5PB, SATB1, NFKBIZ, VIM, NR3C1, DNAJC3, RPL12, PFKFB3, SMDT1, DOK2, AGPAT5, PCNP, NOL7, CLDND1, SUMO3, FTL, UFC1, ITGB7, SF3B5, SRRM1, UAP1, RPL29, TMEM243, ITGB1, PXN, TPI1, RPS16, TSTD1, RPLP2, LYST, ABHD15, IKZF1, ITGAL, PELI1, CDC42EP3, HCLS1, GZMB, DYNLT3, NOSIP, GLUL, PCGF5, IFITM2, MT-ND3, ATP5PF, GNG5, CACYBP, RBM8A, UBC, PIM1, SC5D, BTF3, HLA-DPB1, GPSM3, ZNF207, CNN2, TES, TTC3, SYTL3, OAZ1, ZDHHC7, PAPOLA, NDUFB7, PNISR, TOMM20, SCAF11, RPS19, CFAP20, RASGRP2, RAB5C, SNRNP200, ITPKB, GTF3C1, CORO1B, HIPK1, TGFBR2, TGFBR3, B2M, RPS25, RPL7A, LSM5, CSNK2B, RPS28, TOM1, C20orf204, RPL36, RGS2, REEP5, SRSF5, P2RY8, DDX5, DUT, PIK3IP1, ARHGAP4, MTDH, EMD, CLEC2D, ZBTB43, GUK1, METTL9, RPSA, CD82, ARF5, SDCBP, PTP4A1, PLXND1, SSU72, CST7, RNF115, N4BP3, RPS24, PPP1R16B, RPL21, PRDX2, BHLHE40, CELF2, HSPD1, RPL10A, ATP5MC2, GMFG, TBX21, ARID5B, ARPC2, KRT10, EIF3F, ACHE, FMNL1, MT1X, WTAP, HSPH1, SLBP, SEPTIN9, SAP18, RTF1, SON, RABAC1, CRTC2, PLAC8, RPS11, SFPQ, COX7A2L, TMSB10, FDX1, SRRM2, ATP5F1A, B9D2, RPL35, NOP53, KMT2E, BRK1, VSIR, ATG2A, IDS, GSTK1, ZEB1, SNRPF, RNF19A, SLC75A1, C16orf54, PDE3B, SPCS3, CSTB, ATP5MJ, TIMP1, GDE1, SETD2, VAMP2, RPS27A, ELOVL5, AREG, GATA3, RPL30, ACTN1, TSEN54, MGAT1, RTRAF, PTPRCAP, CUTA, PQBP1, KLRD1, CDC42, NCR3, CCM2, CLNS1A, CREM, NUCLEOLIN, EVL, EEF1A1, SNRPA, MRPS21, CARHSP1, MAP1LC3B, HNRNPL, COTL1, ATP5F1E, CCL4, COXFA4, GPX4, NHERF1, RNF7, KLRB1, USP11, DDX39A, UBE2L6, PTPN7, RPS8, SNU13, PRR13, DDX3Y, CHKA, BORCS5, NDUFB9, JAK1, BBC3, CRIP2, ELL, TUBB4B, TCEA1, COMMD6, LDHB, BCL7B, UBA52, EIF3E, KLF2, SNN, BAX, FAM107B, TOB1, GPR65, ATP5MG, PSME2, COX6A1, RWDD1, CD55, IRS2, RHOC, GNAS, CNST, TPM3, MLF1, TMSB4X, RAB14, NPDC1, B3GNT2, FYTTD1, DYNLT1, CNOT1, SYAP1, COX5B, MT-ND2, CXCR4, ZFP36L1, RPL26, EIF4A2, RAB33A, EIF4A1, UQCR10, RASA3, ECE1, MYL6, TLE1, CTR9, PRDM1, PBXIP1, RPL36AL, TXNIP, SEMA4D, SH3GLB1, CMPK1, SKIL, KLF10, ARMH1, TUBA1A, CD5, ELOC, CYLD, CD8B, LSR, EZR, PPIG, LSM4, HNRNPH3, SNRPB, RPL23, UQCR11, GAL3ST2, SOD1, PDZD8, SPTBN1, SH2D1A, FKBP1A, SUB1, NDUFS5, RHBDD2, RIPOR2, ATP6V0C, RPLP1, SVIP, FURIN, SELENOW, NDEL1, SOD2, C11orf58, COX4I1, TMBIM6, YPEL5, CLEC11A, BZW1, ARIH2, ANKRD12, PTP4A2, FUS, ZFP36, RPS6, RPL9, CCDC57, NDUFB1, NDUFA6, APRT, GNLY, PSMB3, GSTP1, LMAN1, ARID4B, ATP6V1G1, ODC1, RPL36A, MT-ND1, OASL, IL4R, RPL38, CDV3, KLRG1, MRPL54, EPHX2, KRAS, EIF3G, CTSW, KLF6, COPS9, LAT, SUN2, SF3A1, ENO1, PFDN5, PLIN2, ACTN4, NR4A3, H3-3B, AP3M2, IQGAP1, RPL27, DUSP4, RPL24, VDAC1, EFHD2, RGS16, EIF4B, ERN1, PRDX5, RACK1, COX6B1, MRPL33, ATM, ZNF683, EEF1G, C9orf78, ETF1, IRF2BP2, ATP5F1B, NCBP2AS2, SOCS1, PDCD1, SGK1, DUSP2, XBP1, ARL4C, MYADM, ANXA1, IMPDH2, PHLDB3, HNRNPA2B1, YWHAZ, ID2, FAM162A, FNBP1, GZMA, TYROBP, EIF4H, RNF166, RPL13A, UFM1, HMGA1, PARK7, H4C3, ARPC1B, HLA-A, SSR4, JUN, PDE4B, COX6C, TECR, TSPO, PPA1, KLRC3, CD63, CYTIP, CFLAR, LYAR, SLC25A6, HSPE1, ELOB, CDK17, LITAF, ZYX, PCBP1, BNIP3L, IL10RA, BCLAF1, DDX24, STAU1, RABGGTB, GPRIN3, CMC1, PTPRC, CARS1, LUZP1, EIF1AX, EMC4, INPP4B, CXCR3, GCC2, SETD7, S1PR5, RPL22L1, HNRNPU, C1orf21, RPL18A, CCND3, TMED10, LAPTM4A, PAIP2, TIGAR, CCR9, OTULINL, ITM2C, CTSD, CCNL1, TUBA1B, EIF5, RPL39, UPF3A, CORO1A, INPP5D, RELA, RALA, YWHAQ, UBE2I, NDUFV2, DIPK2A, APEX1, ZC3H12A, NME2, WDR83OS, MAML2, NFKB1, RPLP0, ZFP36L2, MT-ND5, CCSER2, RBBP6, SELENOT, LAP3, IL21R, EIF3I, LGALS1, MAEA, UQCRB, SRSF7, RANBP2, ICAM3, ARHGDIA, DDOST, OCIAD2, PLP2, NOP58, MMD, SUMO1, TMEM123, PERP, PPP1CB, AP3S1, SKI, CCR4, TPT1, ARL6IP4, GABARAPL1, KLRF1, SEPTIN1, TBCB, SEC61B, NKAP, CSDE1, MAP3K8, PPP1CC, SRRT, GIMAP7, GADD45B, BRD2, CEBPD, HNRNPA1, PNRC1, HIGD2A, SLA2, IL6ST, CD83, HERPUD1, YBX3, GZMM, SYNE1, SIRT2, RPL27A, RAC1, PPM1G, CD44, MSN, RPS2, TAGAP, HOPX, MYO1G, HMGN3, ST3GAL1, BACH2, ZBP1, SQSTM1, UBE2D3, HMGN1, SARAF, AMD1, DPP7, BBLN, ELF1, TMEM50A, TC2N, CWC15, FOSL2, ARHGEF1, ATP6AP2, MIDN, LDHA, NRBP1, TCF7, PSMD8, DBF4, CITED2, EIF4EBP1, GABPB1, IER2, EIF3A, CCT4, SLC1A5, TUBB, RPL11, NDUFB11, ABLIM1, LUC7L3, NDFIP1, ATP6V0B, HADHA, NXT1, YBX1, APOBEC3G, BSG, PSME1, SF1, ATP5F1C, AKAP13, HSPB1, EIF5A, RSRP1, TERF2IP, ITK, RPS9, PER1, SRI, SCAND1, C1QBP, SERTAD3, ADRB2, RPL3, PDIA3, PPIB, EEF1B2, TXK, BEX2, CDKN2D, DEK, ROMO1, ISCA1, GADD45A, HPGD, LGALS3, SRSF8, FHIP2A, RPS21, YWHAB, S1PR4, TPM4, CLK1, IL7R, SNRPG, MT-CYB, LAMP1, R3HDM4, RBM23, HERPUD2, S100A6, CEBPB, RNF114, VDAC2, ADGRG1, ENC1, DDX3X, EML4, COX7A2, RPL41, RGS10, SH3BGRL3, HIF1A, CD6, P4HB, EID1, RNPS1, METRNL, NDUFA1, NACA
